Paper: PMC4621868
Source: Rummagene, which extracts columns of genes from supplementary tables. Genes are given as human symbols even where the study used another organism, and not in the table's order.

Column: oncotarget-06-18066-s002.xlsx-Sheet1-Unnamed_0
Caption: by means of Sanger sequencing or pyrosequencing. Of them, 99 (82.5%) were successfully validated (**Data Supplement, Supplementary Table S2**)
Genes (45): ERBB4 HNF1A NPM1 KDR EGFR SMAD4 VHL ERBB2 FLT3 PIK3CA BRAF FGFR3 SMO HRAS CDH1 MPL JAK3 NRAS NOTCH1 GNAS STK11 ABL1 SMARCB1 CDKN2A TP53 SRC CSF1R RB1 CTNNB1 RET PDGFRA MLH1 AKT1 APC ATM FBXW7 ALK KIT MET PTPN11 FGFR1 PTEN IDH1 FGFR2 KRAS

Column: oncotarget-06-18066.nxml--Variable
Caption: STK11, and VHL were significantly associated with DFS in univariate Cox regression analysis (Table **2**)  Univariate analyses of the prognostic gene panel and traditional risk factors in relation to disease-free survival in 345 OSCC patientsTraditional risk factorAge (≥ 65 vs < 65 years)Gender (male vs female)Extracapsular spread (Y vs N)Stage (IV vs III)T-status (pT34 vs pT12)N-status (pN2 vs pN1)Margin (≤ 4 vs > 4 mm)Perineural invasion (Y vs N)Vascular invasion (Y vs N)Lymphatic invasion (Y vs N)Treatment (surgery only vs surgery plus RT/CCRT)Genotype (Mut vs Wt)ABL1AKT1BRAFCTNNB1FGFR3HRASKITMPLNOTCH1PTENPTPN11SMAD4STK11VHL
Genes (14): BRAF HRAS PTEN STK11 FGFR3 KIT ABL1 PTPN11 NOTCH1 MPL VHL CTNNB1 AKT1 SMAD4

Column: oncotarget-06-18066-s004.xlsx-Sheet1-Unnamed_1
Genes (15): TP53 HRAS SMARCB1 SMO PTEN AKT1 FBXW7 CTNNB1 CDKN2A APC ERBB4 SMAD4 ERBB2 BRAF PIK3CA
